Paper: PMC3068235
Source: Rummagene, which extracts columns of genes from supplementary tables. Genes are given as human symbols even where the study used another organism, and not in the table's order.

Column: v1.xml-Table_1-Target_gene
Genes (7): EIF2AK2, GAPDH, IRF9, ISG15, MX1, OAS1, STAT1
